Gene lists read by software from the paper's tables and supplementary files (Rummagene). Names were converted to human gene symbols, whatever the organism studied; row order is not kept.

Genes (2362): RPL10A EIF3H C20orf96 SUGCT ZDHHC6 CUX1 PMEL DHRS3 ZNF865 SCAMP4 TMEM41B ZSCAN32 SCD5 TNFRSF25 ACTG1 SYT7 PTPRS ZNF76 VHL ZNF649 C1QTNF1 SLC4A2 FBXW7 MARCHF2 LIMCH1 PLAAT2 RPL29 ADAM28 EIF5 IRF3 CARD19 GOLM2 FRMD8 RNPEPL1 NACA RPL19 TMEM248 ZNF383 ZNF747 ENDOV DNAJC1 RABGEF1 RBM3 SOS2 UNC119B MARCHF8 ARB2A MCM9 EEF1G ZNF140 NUDT7 ACVR1 PICALM S100A6 RACK1 SAP18 ZFP14 FBXO42 FBXW11 RPS3A CD46 TRIM46 DGKZ ZNF529 MPP2 RPS8 RPL31 CEBPG POLR1D PAQR6 DNHD1 SCN5A CA13 FAM111A ZNF350 ROBO2 CASK KAZN AGA TPRG1L PLAAT3 MT-CO1 OSMR KRT19 HOXC4 KLC4 GPR15LG KIAA0825 CYTH2 PNRC1 TPCN2 PALM KANSL3 SEC14L2 ACE2 TP53I11 C19orf33 SYNPO2 TCEANC SGSM2 RAB26 PRKAB1 INPP1 COMMD6 MBOAT2 GGCX ACP2 INKA2 STAT6 CD9 ADA NCOR1 ATOSA PMEPA1 CHPF2 TSPYL2 AAGAB COG7 LUC7L3 DAB2IP ZNF555 BTG2 ZNF554 CCL5 RBM41 CCDC191 CLMN PLA2R1 ABHD15 ANTXR1 ZNF891 ZNF544 TMEM201 PAOX ORMDL3 DUOXA1 VWA5A DHRS13 DDX42 LY96 IVL ARHGEF6 TBL2 PBX1 LMF2 CDC37 SNAP23 RAMAC EIF2S3 NDFIP1 UTP14A MECOM YBEY ALKBH7 ATP13A2 DISP1 FHL3 MT1E KCP ENTPD4 SCAMP2 ENTPD3 TUG1 RPL17 NEO1 MAMDC4 NTF4 FBXO34 NHLRC3 SDC3 CAB39L ZNF605 CCDC97 COX19 KLK10 TAF3 CPT1B TSHZ1 CCL22 EFHD2 ERAP1 GORASP1 FAM3C SLC16A5 RPL27A TBC1D20 IVD RPS4X TBC1D9 CALCOCO1 PIK3R1 CASP1 TLCD1 SP140L THEM4 CD40 CACNA1A FHDC1 CUZD1 PRSS21 GRIN2D C16orf54 SCEL JADE2 DMWD RPL36A PTK6 BMP1 NICN1 MINDY2 CD74 MPND DNMT3A TRIM68 ZNF707 SLC46A3 CFLAR SSPN TNFRSF11A SNAPC4 ARHGEF40 RPL7 DDRGK1 IRS2 LMF1 MRI1 GABBR1 FBXO32 PRSS12 RPL7A WFDC2 CARD16 RPL36 ACKR3 AHR PLCB1 GIMAP2 ELMOD3 PTMS SCRN1 ELF2 HIC1 PHF12 LTBP2 PHF10 ANKRD36 CES2 MOCOS RPS19 ATF7IP2 GPR132 UBE2J1 HPGD GOSR2 NEK11 ALG13 FAM120C LRRK1 UNG RPL35A TCN1 SERPINB6 TPD52L2 BAIAP2L1 TAX1BP1 RNF152 CTSO ZNF32 B3GNT9 KANSL1 ACCS LASP1 RNPC3 RASSF7 PSMB10 STIMATE-MUSTN1 HLA-DQB1 AIF1L SYS1 BZW1 ZNF783 ZNF845 MIMS2 CTDSPL SEMA4C PRKCE TMC4 HDAC2 MMP7 PTPN12 NSRP1 USP46 AMFR TRAPPC9 GNPTG CCDC146 CBX4 ZBED6 SPATA6 SEMA3A RNF20 ODR4 ABHD16A RNF103 RPLP0 ARHGEF10 CCDC92 USP43 PARS2 ZNF606 SLC39A2 PPP2R5B DOP1A KITLG TBKBP1 CAMK1D WARS1 MTIF3 GSN MT1X GPR37L1 RAB24 DOCK9 CSTF2T ANKLE2 COMTD1 TMEM127 RNF39 ILDR1 NPR2 TMEM240 STX10 FOXO4 WNK4 MECP2 CAMK2A ARSI LCMT2 NDRG2 TMEM50A TIMP3 KRT4 JMJD4 CFAP68 KLK11 TJP3 ZNF618 PTPRH PHF8 D2HGDH TMEM165 MLX TSPAN3 TANK TRAK2 PAPSS1 PRICKLE4 NFRKB ARHGEF10L SPRING1 ADGRF1 NUP62 TAPBP FOSL1 GTF2B RPL34 HEPH GALM ARRB1 ARHGAP26 CDH24 PRKCZ TNFSF10 FRAT1 DDX31 PCDHB9 DAPK1 ATP6V1B1 MTUS2 ERAP2 DLG5 CA11 MAF TK2 NADSYN1 ZNF629 HGSNAT PYURF MXD4 LSR SLC35A2 CGB7 ATXN7L3 KRT7 SCNN1A NANS TGS1 GCNT3 HOXA3 EML3 ORMDL2 SERPINI1 CXCL16 ELP2 KLF3 ZNF564 RPS23 NOL4L CFAP54 ZNF552 PTRHD1 KIAA1143 TRIOBP INPP4B SLC71A2 KIFC2 TRIM11 SLC39A9 CELSR3 TAOK3 ACTR1B RBM18 GNG4 PTPRU CCDC14 INTS3 SYCP2 C3orf62 GNAO1 OBI1 CFAP119 BTG1 IER5L ZNF550 DDB2 PPP1R12B TSPAN33 RASL11A ZNF260 GOLPH3 FAM171A2 DNAJB1 DDX5 DDX28 ANK3 NANP ECHDC2 KMT2E ANKS6 ABO ITFG1 SLC52A3 ZNF155 CAPNS1 MEIS1 ZNF480 RPL35 NRG2 IL17RA PPP1R12C CORO1B MGAT1 GIGYF1 ROGDI TRPC4AP GNPDA1 CLN5 TGFBI CFAP184 MT2A ELMO3 PDLIM5 TBC1D22A MORN1 TMBIM1 ZC3H11A MAPK8IP2 EVA1A FOSB YJU2B WDR90 FZD1 CLTA DNAJC4 LARP4B SGSM3 RAB43 IFT20 GMPR2 JUND LPXN STEAP4 RHBDD2 NAPB VPS35L RNF216 HLA-DRB1 EXD3 POU2AF1 EPM2AIP1 CHMP4B SRC QTMAN H3C6 GAK ZNF26 CUEDC1 ABCD4 RPL8 ORAI3 TMOD2 TTC3 KLHDC1 PLXNB2 CYP4F3 SMCO4 EXOC4 JAGN1 SFT2D3 FBLN1 SEC31B TRIM56 PABPC1 MON1B SLTM MAT2A TRIB2 GATAD1 KLHL2 HLA-DMA TRIM66 FBXL5 SH3BGRL CHFR RPS24 ABHD14B PAPLN FLYWCH1 RASSF2 RRS1 SPSB3 ENC1 BCAT1 AMBRA1 TM9SF2 GATA3 RPL23A ZNF416 MYB CBX5 EML4 MFSD12 OXA1L SRD5A3 HOXA5 REEP3 JARID2 ZNF776 ZNF17 IQCE TTC17 TRAF6 CROCC WDR73 NUB1 TRAM1 URI1 FXYD5 ARPC2 GSDMB UBA7 SSBP3 PARP14 ZBTB20 FBXL6 TMEM38A FCSK STK36 USP34 GCC2 MT-ND4L SPATA17 DPH1 MKRN1 SEMA6C ZNF526 FAM187A ZNF589 E2F6 CORO2A CTSH PTGES MAT2B SP6 SLC25A29 TM7SF3 RPLP1 KCNK6 CDS2 RASGRF1 FRAT2 WNT7B MT-ND6 TMEM234 PITPNA CIRBP TOGARAM1 CACNB3 GLMN CASP2 ADAMTS13 PLPP2 SYTL1 RPS21 RAB13 ADARB1 ARL14EP EIF3M OBSL1 NR6A1 TCF7L1 CEL BNIP2 CAPN15 NR4A2 SLC75A1 ZNF425 RALGAPA2 IFITM10 DYRK2 PLXDC2 SAMD12 PARVB CTTNBP2NL TRIM27 RPP25L PCMTD2 RPS18 SMIM14 PRMT2IP PRICKLE1 PADI3 CAPS PTK2 C1RL GBP2 PXYLP1 SELENOP DERL1 EPB41L4A PDGFD RGS2 HLA-C ARHGAP30 RAB25 PPM1B FGD3 MAN2B1 FUT2 NPL LAMB2 SPRED3 ABTB1 CP ZDHHC7 HSPB1 TCF25 RERE PLAAT4 MLLT1 JRKL RPS15 CDK19 ADIRF SH3BP2 WWOX NAGA VPS28 PLEKHG5 USP31 SLC25A37 GFUS CDC14B IRF1 CDK5RAP3 FAM219B UBALD1 STK4 ING5 ZNF274 RPS13 TRMT61A TMEM243 ETV6 MLLT6 GPRC5A FGFR3 CYP39A1 PLSCR4 CASP4 CALB1 PGLYRP4 MAST4 PIK3IP1 NIPAL2 DIO2 FBLIM1 CCDC71 MORC3 ID1 SAT1 CLK1 SLC43A2 CCL28 SCARF2 BIN3 HERC5 FMO4 PODXL NPDC1 CLDN1 CRBN APOL1 EGR2 DENND2D PPM1N PLTP ZNF487 NEK9 CORO2B ABHD13 MGRN1 MPPED2 CAPN5 HLA-DPA1 ANOS1 TRIM29 RSL1D1 ZFPM1 AFTPH VPS51 GPRC5C ESRRA RPLP2 ISLR SARM1 RAG1 LIFR NT5C2 PHLPP1 SERPINF1 PHYKPL PRSS22 SLC12A2 RAPGEF3 PLA2G4B UBE2Q1 NMB GABARAP SIPA1 ZNF398 RBMS2 SATB1 VPS36 RARB NEMP2 PLAU ABAT KAZALD1 DLK2 WDR45 EIF3L RTP4 FAM193B BRWD1 C5 PADI1 HSD17B8 CLEC2B TNFSF15 RHBDF2 MIIP TSPAN31 RELN LZTS2 SLC23A2 BRD3 TRMO RREB1 IQCK DGLUCY ISG15 DENND6B SNX30 TBC1D2B SLC27A2 ADSS2 HIGD2A GLB1L CERK S100A9 CD68 VSIG10 CFI FBXW4 ZFP36L2 MARCKS TMEM123 STK3 LYNX1-SLURP2 CPNE7 PTPN2 PGS1 DHRS9 SYNJ2 KRT13 ZNF718 MAP3K14 SHARPIN DNAH1 GLOD4 WARS2 MMP15 FGFR2 HLA-DRA NAPG ZNF440 ZNF567 SLC15A2 AGRN FMN1 IFT172 ZNF862 TNFRSF18 MBP CLSTN3 HES2 DHRS12 CDK3 PLPPR2 MUC1 CCDC66 CD2BP2 CLDN15 GDPGP1 ISL2 MRPL53 GATC MYLIP CLSTN1 BRF1 STT3B IMP3 NSMCE3 P4HA1 MED29 PRKCSH RAPGEF2 LY6G5B DDX3X AQP3 RASGRP3 RPL15 LEPROT CTTN TRPV1 NAA60 PGPEP1 BICRAL PPIL6 CLINT1 SORT1 SPATA2L MT-ND2 TNFAIP2 HGS IRX4 CPED1 SPATS2L KRCC1 TNS3 IL4R ZNF362 RNF149 GPSM3 EIF3J MAML2 BHLHE41 ZNF780B SMCHD1 STIM2 ARHGEF17 TFAP2A SLURP2 ZNF658 RPL36A-HNRNPH2 SYTL4 LEMD1 ZNF512B USP8 GSTA4 CORO6 CDKL3 LIAT1 ZNF561 RPL5 TPCN1 SDAD1 ZNF524 ARSA TGM1 TWNK SLPI TEX264 RPS15A BRPF1 RUFY1 SERPINF2 CSNK1D GORASP2 LYSMD2 CREB1 TKFC ZNF112 GPX8 ZNF276 IST1 ANKRD13A DCAF7 APPL2 ZFYVE27 ZNF84 ZSCAN25 TMEM67 PDLIM1 ZBTB12 CTDSP1 ADGRG1 RPS5 HNRNPA1 SYF2 PACSIN3 SPOCD1 SIRAL2 AEN MT-ND5 IDUA CBX2 TMEM120B STK40 SH2D4A ODF2L RIOX2 HOXA1 CCNDBP1 ING4 RIPK4 SUMF2 OTUD4 AP5Z1 BBOF1 ZNF445 BCDIN3D PRR15L APLF NUDT4 SPEG TAF10 THRB SEMA6D RNF114 FANK1 RPS27A FAM13B GFI1 IVNS1ABP PRDM8 CARD6 BMP7 PSG5 APOL2 THEM6 CLDN7 ZNF609 ATG4B CTDSP2 RAB4A STK11IP SPINT1 JPT2 LGALS8 SGPL1 SP3 NINJ1 NEK8 CHIC2 HYI NCOA5 ENTPD7 YTHDF1 PSKH1 ZNF875 MRRF SRSF6 CCNL2 PLEKHG2 SLC17A5 EID1 TRIM44 RDH10 DIS3 POU2AF3 PABPC1L PIH1D2 ZNF704 UBXN11 EIF4EBP3 EIF4G3 SLC44A3 CHKB TMOD1 ERMAP PSMB8 ALS2CL NOXA1 APBB3 ZNF669 ZNF461 ERBB3 NRF1 TCEAL8 ZNF836 ZNF20 IGBP1 GTF2IRD2B DCLRE1C ERGIC3 BICDL2 KLK8 TADA2A ZHX2 ACSL3 TAF13 ABI3BP SERPINB8 C17orf100 GBP4 PGBD2 DUOX2 CDC42SE2 RBCK1 CD82 BTAF1 RNF13 PCED1A TMCC3 ISG20 PABPN1 SIK2 CLHC1 FOS ZNF692 MBNL3 ZNF277 ZNF70 FOXK2 SMARCC1 ZNF266 RPL26 TNFSF13 DUOX1 EIF4EBP2 CACHD1 SLC35C1 LENG9 HS6ST1 ATF6B MDM4 PARP9 SLCO1B3 ANKRD42 TLR1 TRIM25 GGA2 KAT2A ZNF117 ATP8A1 TLR3 TGFB2 TCEA3 NBPF1 MT-ND1 ZNF263 PFKFB3 PRMT6 SDCBP2 TRAPPC6A ZNF121 PTP4A2 PITPNC1 WRNIP1 SCYL3 SIAE MINDY1 TMEM185A CEACAM1 CTNND1 CCNL1 DGCR8 POLB STX18 UBXN1 MAPK8IP3 EGLN1 ZNF354A ZDHHC11 VOPP1 PTTG1IP EXOC7 ANXA8 RNF207 MRNIP REPS1 NOPCHAP1 TRIR TNFRSF12A LTBP3 SWT1 SAP30L SLC4A8 LTO1 RGS16 RRP7A TSPAN6 TIGD5 SREBF1 PEA15 CYBA IKZF2 STK39 TMEM117 CD24 DVL3 AR MFSD8 MBTD1 IQSEC1 ANGPT1 ZNF35 LXN PYCARD ACER2 ARHGEF11 NONO RGS19 PTP4A3 SKIL BOK TMEM86B ZNF75D PTPN13 TPP1 BLCAP RARA SETD1B PLEKHA6 RPL37A KANK1 IDH2 AMN TMTC2 R3HDM4 ASB6 TNFRSF14 NAPEPLD FAAP100 MED22 SNX12 ANTXR2 TLE5 L3MBTL3 TCIRG1 PIWIL4 GRIK2 USF1 BCAR1 RELA NBPF11 MME WBP1 EPHA2 TINAGL1 FAU SPSB2 RBBP8 SLC7A6 ERICH1 SPACA6 PPM1K NES ALKBH2 TMEM87B IFT22 AGAP6 ZMIZ2 SSH3 MOCS3 GEMIN8 JAK1 ACBD4 RAB31 AUP1 CMIP ATF5 PANK2 TMEM150A RAP2B AGPAT4 GBP3 FBXO25 DHRS7 KIF13B SMARCD3 TMEM259 NECAP2 MAVS NT5C3A IDH1 WDR25 HLA-DPB1 PTBP2 TMEM219 HEMK1 DUSP28 NCBP2 ATG16L2 ANKMY1 OLFM2 VPS37D PDCD2 BMP3 PIERCE1 EPOP ALPK1 ZNF580 ZGPAT ZNF134 DTX4 PNPLA2 MTM1 ZNF664 MFSD11 MICALL2 GCHFR FHIP2B SKI ST6GALNAC2 EIF3G USP6NL LITAF SKAP2 PIK3C3 TRMT9B CTSB DAP DDIT4 MDK ABCA3 P4HTM SANBR NR4A1 ZNF268 LPAR6 PTK2B SNRK MANEAL CHP1 WWC3 PPIL2 HRK SHISA5 STRIP1 JDP2 DNAJC5 ETHE1 KDM4C ST3GAL1 DMPK RBMS3 ATL3 CYP4B1 DGKD LMBRD1 GSAP TMC7 MAP3K13 RMND1 ZNF250 RBL2 PLXNC1 YPEL3 CFH KLF13 ERV3-1 NATD1 CDIPT NRBP2 CCNO TRIM8 BET1L ZNF559 CYGB ARL15 ITCH RPL28 GBGT1 MAP3K9 PIBF1 CRCP B2M MCTP2 WDR27 ARHGAP23 DHX36 UNC5B ASAH1 MIA2 DIDO1 PROM2 SYVN1 ASS1 MAML3 TSLIG2 B3GALT6 SIGIRR FXYD3 PGAP6 ADGRL1 CREBZF CDH5 HDAC10 ZNF473 BCAS4 SSR2 EGFL8 PNRC2 TCF7L2 RNF121 PSME2 DBNDD2 TMCO4 CCDC82 HAPLN3 LRG1 EHMT1 SECTM1 GALNT3 SLC26A2 PLCH2 ALG2 MR1 MT-CO3 NEBL PEX6 PCDHB13 TPM2 EPS8L1 N4BP2 TMEM135 SLC39A11 SCNN1D FZD4 LZTS1 NKIRAS2 RPS29 HOMEZ ZNF331 FAM120AOS WDR19 NUP42 SMAD3 RYK TFPI2 CNPY3 ITPR1 GLTP ZNF562 SMAGP KAT14 GRIPAP1 GAMT CYB561D1 RHBDF1 ZNF302 DRC9 MT-ND4 PARP10 PIK3R3 ANKRD34A ZNF517 LPCAT4 ADAM10 AK4 RPS25 ARFGAP1 RPS10 EPS8L2 IRX3 ZNF189 EVA1B ALG6 PSD3 INSR IKBKB GOLGB1 ZNF709 C1orf198 PSME1 CACNB1 ZNF324 PGGHG RPSA2 CD86 MACO1 RBPMS RIOK3 CBARP STING1 ZNF358 SLC25A42 ZNF768 CYB561A3 RPL32 TRAF1 ENTPD5 GLUL ERCC1 LRRC56 APOLD1 CNN3 DEPP1 ZNF136 CRELD1 DOCK8 CYP4V2 HIBCH FUT3 DGKA KDM3B ZNF14 ATG13 FAM43A RESF1 MAML1 STRA6 CFAP69 RMDN2 ZNF316 GPR107 PARP3 HLA-B EEIG1 RPS14 SF1 EPB41L1 LY6E SLC22A5 SETD2 PPP1R3E ZNF786 PITPNM3 HPS1 TEN1 TMPRSS4 ATP13A1 CCDC142 P2RY11 N4BP2L1 SRRM3 TCF20 NFIX ADGRA2 TP53INP2 MARCKSL1 SSBP2 SHFL ZNF587 FADS1 AP4M1 ANXA11 ARL10 FBXL17 RBM33 NDUFAF3 ZBTB47 MKNK2 OLFML2B VGLL4 C2orf42 DFFA ZBTB46 GAA SESTD1 TAF7 RIPK1 MBOAT1 MPHOSPH8 KLLN ALAD MYL5 EAPP MGST2 WDR37 CHST12 FAXDC2 RPS11 KLK7 EDARADD DCAF12 RPL27 CDH3 WASHC2A TIGD1 SNX8 PRAF2 SLC25A45 SUMF1 MACIR MYCL TRIP4 TSC2 GNS NGRN WASHC2C GABPB2 DDX17 CFB S100A7 TMEM222 AK9 SLC35B3 PTGER4 EGR1 MZF1 CITED2 CHD3 PRDM11 PARVA RNF19A CNN2 PEDS1-UBE2V1 ZNF703 IGFBP3 CCDC80 CSTA SH3RF1 INPP5K LUC7L NR3C2 SAMD9L MXRA7 LRRC14 GALNT4 FBXO9 RPL13A PRKX MMP1 CRK UTP25 ZNF557 HFE NAT9 RPL39 MYO6 ZNF224 CDK11A DNAJB2 AK7 CRPPA ADHFE1 ZNF124 ADO CHURC1 GPR108 SLC12A9 CD151 CASP10 PRDM15 HDAC11 MACROD1 PSEN1 CIMAP1B EML6 S100A8 PPM1H PGLYRP3 MUC4 LURAP1 ASPHD2 BMAL1 SPPL2B EIF3E TNXB TPST2 SERTAD1 KLHDC4 ZNF594 XPNPEP1 SLC39A6 NFE2L2 REPS2 COL27A1 CYSTM1 GINM1 CYBRD1 RGS12 HLA-F PLPP5 TP53INP1 PREX1 RPS10-NUDT3 ARFGAP3 RPS3 FANCL ETS1 MEAK7 SACK1A FKBP15 ANKS3 CTSD WDR5B OPLAH PLEKHA7 SLC9A8 TUBGCP6 ALG5 SAR1A KRI1 STS ARPC1B PABIR1 PTK7 MEX3A CREG1 SLC25A35 AGR2 MAN2A2 PTPRJ NMNAT1 STARD13 IDO1 LRRC73 ZC3H7B PRRG2 BBS12 UBE2V1 FAM53B NPEPPS DUSP8 WDR31 TAP2 SCP2 RPL30 PRR13 GRN GRK3 ZNF217 MYRF BTN3A3 CARF CFAP57 RPS28 R3HCC1L CDK13 ZNF397 GPCPD1 TCHH RPRD1A GOLGA8B CCL17 WNT2B BCL2L2-PABPN1 IFT70A APOL3 SURF6 EPHA4 AKAP1 SH3GLB1 RPL13 IL4I1 ZSCAN26 TLE2 MTHFR BIRC3 GALNT12 NINL AP1G2 MEIS2 SRSF8 MAOA ZNF79 PTPRZ1 FBP1 RRBP1 IGFBP7 CDADC1 CYP4F12 NEURL1B RMND5A RPAP2 RABL2A ARMCX2 DPYD ZFP62 VPS8 PLPP6 EFNB3 KANSL1L TLR5 BRD1 CEBPZ AGMO PHF23 SLC12A6 GPNMB NFATC2IP OFD1 SYTL2 SEC63 PIP5K1C ELK4 SALL2 FOXN3 OXLD1 INPPL1 LIME1 TBCC RAB11FIP4 IFNAR2 DNAI4 NAP1L4 ZNF771 SDR42E1 RPL17-C18orf32 MAPK10 IFT38 XRN2 ZNF324B POC1B-GALNT4 MT-ATP6 ZFTA CEP41 MOSMO ARPP19 EEF1A1 STEAP3 CNGA1 FAAH JMJD1C PATJ C7orf25 TMEM245 HLA-E POLR3C TMT1A TNS2 SLC38A12 RNASEL CSRNP2 UPK3BL1 PSPN C6orf47 RPL36AL CLYBL UTP18 VAMP5 ZNF169 DYNC2H1 CBX7 RIPOR2 ZNF222 ZNF333 VMAC RPL24 BAG1 ARGLU1 PLP2 MMGT1 PAQR7 SPEN RPL21 SLC22A17 TMEM44 HM13 DNM1 SOX4 RUNDC1 SGK1 EMP2 FAM89B RPL37 MAP3K11 EIF4G2 WWP1 RASSF1 SAMD9 PIGR INO80B SCGB1A1 RPS9 SLC30A7 SEMA3B MIDN GOLPH3L PGLS FCGRT RAB36 RIBC1 BKGD CLU TAF1C LPP ZBTB7C C11orf71 SORCS2 DAPL1 MUC20 KLF5 CTXN1 PLPP3 PPFIBP2 DMAC2L FCHSD1 FANCF ZNF592 ANKRD10 WHAMM TTYH3 NSF PPM1L ZNF468 IKBKE PLAT DEFB1 WDR81 FUZ NAT14 ACADSB NBPF10 ZNF12 PPRC1 EIF3A RMDN3 RCOR2 SETD4 RANBP10 BRWD3 TSPAN9 MT-CO2 PXDC1 CAMK2N1 ZBTB34 FOXC1 SLC25A38 POF1B ZNF19 BLOC1S4 TOMM20 RPL4 LARGE1 ISG20L2 ZNF446 KRT1 OPN3 MTHFSD LRRC37A3 CASP9 ZNF510 TPT1 C5orf22 PNISR EFCAB14 LTBP4 ATP6V0B SUPT4H1 TLCD2 AMMECR1L LMTK2 ARNT2 RHPN1 GDE1 TOLLIP TMEM18 NIFK UGGT2 MB SASH1 JRK PER2 AMIGO3 PPP1R3F GALE MMP13 MNMIP1 HDAC1 C1orf122 ARLN ALDH1A1 AKIRIN1 NXPH4 SH3PXD2B ELF3 TMEM184A HIP1R LCLAT1 ZNF432 KDM7A FMR1 ZNF404 TYMP EIF3F SFMBT2 ZNF37A SLC39A13 ABCA5 ORAI2 PPP3CB DYNLL2 ZNF235 KIF27 APOD APOBEC3B YBX3 ST6GALNAC1 TRIM14 EIF4B NOP53 SH3YL1 PLXNB1 ZNF549 CYB5R1 BCOR CIRSR SORD LMO4 CREB3L4 STK38 MSI2 TACSTD2 CTC1 TNK1 HOXA2 TMEM179B STIMATE BCL6 LENG8 HDHD3 MRC2 FLT3LG ALDH7A1 RPS7 ATXN10 FBXO31 ZNF503 TRIM26 NET1 DNAJB12 ZDHHC9 MAST3 PLBD1 MMP10 C12orf57 VPS13B ABCC10 LRRC20 HSF4 RPL10 RPP25 ASB1 TTLL1 ZNF616 PEX39 PDLIM7 DNAAF4 KIZ C3 ASAP3 RNF141 CCDC127 PCM1 TOMM7 MPDZ GDF11 RPL9 PSMB9 RNF187 NEDD9 SUGP1 TCEA2 TRPC4 PJA1 DCAF5 DNAAF19 LAPTM4A NME4 R3HCC1 MARVELD1 CRACR2B ADD1 SIK3 ZNF33B STK24 LYPD1 N4BP2L2 NTN4 CACFD1 MEGF6 CDC42EP2 ETV3 GPRC5B NAA40 NMI ZNF596 PTPRK BBS1 UBQLN2 GGT1 BRD2 AUH ZNFX1 CDC42EP5 RPS12 ZNF48 IFT140 ABCA13 DYNC2I1 FOXQ1 MAU2 REV1 ATG7 SIPA1L2 RNF25 PIGM SURF1 PDE5A MPZL1 ATL1 EXOC3L4 GSTM2 LGALS9 SENP5 TTLL3 CCDC71L DFFB ANP32A TGOLN2 PRP4K ALDH16A1 RMP64 HEMK2 USP27X ZNF443 TNFSF12-TNFSF13 ARHGAP10 NFKBIZ HYAL1 SYNGR1 BTF3 MARK2 CTSS PFDN5 MCRIP1 MOB3C MROH1 KIAA0513 ARHGAP39 NPM2 ZNF638 ZSWIM7 SPIDR ZDHHC5 POU2F2 BCAS3 SLC35E2B MCL1 NR2C1 ADCY9 TMC6 THTPA CEP162 MLXIP SPHK1 NKAPD1 CMTM3 MTA1 ZYX SRFBP1 RPS27 IFNAR1 MLLT3 CDR2 EFHC1 C6orf89 NSA2 TRANK1 NRIP1 HAS3 PLXNA3 MXD1 EPHX2 DUSP22 ZNF740 SLC2A9 COP1 RNF7 MYL12A NACC2 ANKRD9 DNAL1 SPATA13 DRAM2 ZNF773 CRABP2 GDPD2 RTL6 KLF4 DLG1 IGFBP4 PARP8 NCKAP5L ARMH3 MOAP1 ZFAND3 ZNF559-ZNF177 GATD1 NECTIN1 HOXA10 TCN2 IL10RB POGLUT1 SNX1 ZBTB42 CDIN1 TRIM38 CDK10 SCD ZNF506 ARRDC2 PGM2L1 RPL11 PARD3 LDAH PIGP FBXO28 RAI1 OGFR RPL22 TM9SF3 HEBP2 SPIRE2 CCDC57 PACS2 ZNF791 C1GALT1C1 TRIM31 PHLDA2 TTC14 PTAFR ZNF600 TSPAN1 PPM1J TMEM59 RPS6KA5 SHC2 MIB2 DENND3 KIF7 KCNB2 SRPX2 NCK2 ERBB2 DAPK2 MMP12 CTSF TLNRD1 NBPF3 CCDC33 ATP6V1G1 IGFBP6 HOXC12 SCAND1 MRTFA KCTD18 DOCK1 ALPL UCP2 SEMA4B MAX CDC42 NOP9 STX5 ZNF419 TLE4 BLNK HOXC10 PPP1R13B EPSTI1 RRAGB PCDHB10 CD14 HIVEP1 SCAMP5 ZNF33A CTSA TMEM181 TTC9 DIP2A BBLN IER2 CASP7 CRTC1 RPL18A THBS3 ALG1 EPS8 RPS6 IFT88 NOL6 CSAD MT-ND3 B3GALT4 ZNF394 LYPD5 MT-CYB ELMOD2 MSL3 WDPCP MTMR1 HDDC3 PPP4R1 RAET1E CEP95 CCDC120 CAPN3 ESYT2 TMEM138 SMARCC2 TCEANC2 OS9 IL11RA WDTC1 COA3 TMEM260 PILRB YPEL2 RRP12 PLS1 TBCEL ZSCAN29 PSAP ELK3 UBXN8 C1orf56 LNX2 LRP10 XPR1 ZBTB18 ZNF232 RSRP1 SERTAD3 SSC5D MT-ATP8 SLC37A1 LMNTD2 MAN1A2 PELI2 TAF12 ATP5MC2 NOB1 TIMM10B ANKRD36C GPR137B IFT54 KRT15 UNC93B1 MAB21L4 NPIPB2 LRATD1 BTN3A2 GRHL1 TM2D1 MTAP SDC1 RPL18 IFRD2 RPL14 BTN3A1 POLR2B NMRK1 NHLRC1 IRF2BP1 RPS6KA3 VPS37B HEXD HOOK2 DNAJC30 CFAP44 PRUNE1 LCN2 PRXL2B LBH UPP1 PYROXD2 TBC1D13 SCCPDH GJB4 ANO9 ATP9B TAPBPL LHPP MC1R LRRC27 ARFGEF3 ADAM19 JAK2 SLCO3A1 CSPP1 RPSA CHD2 CH25H ZNF23 TMBIM4 ZNF548 OVCA2 VMA22 RPS16 SETD9 BMF H3-3A OGT TMED9 WNT10A SPMIP4 EBAG9 MEF2C SDC4 CBX6 TMEM63A RBM15B TMEM41A UBA52 NLGN2 COL9A2 DDX51 FKBP2 C11orf52 FOXA1 RBM5 RHPN2 CDCA7L MINAR1 CCDC18
Column: 41467_2021_26717_MOESM5_ESM.xlsx-Downregulated_genes-Gene_name
Caption: using gene ontology (GO) analysis were selected (Figs. 5a, S7b, and Supplementary Data 1, **2**)  Supplementary data 2

Genes (18): MFAP5 GSDMB MMP12 CTSS IFI6 AGRN MMP1 DUOX2 SERPINE2 PTHLH RNF207 DKK3 MMP10 IFI27 DISP2 NINL SQLE ELFN2
Column: 41467_2021_26717_MOESM5_ESM.xlsx-Top_10_regulated_genes-Top_10_regulated_genes
Caption: using gene ontology (GO) analysis were selected (Figs. 5a, S7b, and Supplementary Data 1, **2**)  Supplementary data 2

Genes (75): PTGER4 SOX15 HMGB1 CCL5 ETS1 THBS1 PRKCE HBEGF EDNRA TNIP1 TNFRSF11A OSMR PPARD ITGA2 F3 TGFBR2 IL18 CCL7 SERPINF2 ANXA1 WNT5A GPSM3 PLA2G4A TLR4 C3 TNFSF4 PTGS2 MYLK NDEL1 CDK19 IL17RA ADAM8 IDO1 CD47 CLOCK HYAL2 MAPK13 NFE2L2 FKBP1B ADORA2B SNX4 VEGFB CAPN3 CD36 CCL2 IL6 HPSE THBD SERPINE1 HRAS STAT5B RPS19 ANO6 TNFRSF1A USF1 ARFGEF1 TLR3 IL15 IL17RC F12 S100A9 IL6ST IL1B BRAF JAK2 F2R GPRC5B ZP3 S100A8 CCL11 KANK1 TNFSF18 TRPV4 RREB1 VAMP8
Column: 41467_2021_26717_MOESM13_ESM.xlsx-Fig_5-Unnamed_1

Genes (44): LAMA4 ACAN COL4A5 COL3A1 ELN COL27A1 MUC4 MATN3 PXDN FBLN1 COL8A2 COL5A2 BGN PRELP LAMC1 FBN2 FBN1 COL4A1 TINAGL1 TUFT1 COL11A1 LAMB1 VCAN COL9A3 COL1A2 COL14A1 COL5A1 TFPI2 EFEMP2 LAMA1 COL9A2 COL4A2 FBLN2 COL15A1 COL4A6 EMILIN2 COL1A1 HAPLN3 COL24A1 COL5A3 LUM MFAP5 CHI3L1 COL12A1
Column: 41467_2021_26717_MOESM13_ESM.xlsx-Fig_S7-Unnamed_1

Paper: PMC8566503 (part 1 of 2)
